Source: Rummagene, which extracts columns of genes from supplementary tables. Genes are given as human symbols even where the study used another organism, and not in the table's order.

Genes (21): APOE, BST2, CCL19, CLU, COL14A1, COL17A1, COL18A1, DCN, DEFB1, ITM2A, KRT1, KRT10, KRT14, KRT5, KRTDAP, LUM, PDGFRA, RARRES2, SBSN, TP63, WIF1
Column: fmed-11-1453940.nxml-Table_1-Gene

Genes (19): APCDD1, ASPN, C3, CCN5, CD34, CLDN5, COMP, CPE, CTHRC1, HOXC10, LYVE1, MFAP5, PECAM1, POSTN, PROX1, PTGDS, SELE, TNN, VWF
Column: fmed-11-1453940.nxml-Table_1-Gene_1

Paper: PMC11558528
